Paper: PMC4070584
Source: Rummagene, which extracts columns of genes from supplementary tables. Genes are given as human symbols even where the study used another organism, and not in the table's order.

Column: srep02786-s1.pdf-1-Fluorescent_antibody
Caption: Supplementary InformationSupplementary Information
Genes (7): NT5E PTPRC CD34 VCAM1 CD14 THY1 CD19
